Source: Rummagene, which extracts columns of genes from supplementary tables. Genes are given as human symbols even where the study used another organism, and not in the table's order.

Genes (273): ACADVL, ACSL1, ACTN1, ADSS2, AGAP3, AGO3, AGPAT5, AKAP1, ALDH1A3, AP5B1, ARHGAP45, ARHGEF10, ATP23, ATRAID, AURKB, BAHCC1, BARX1, BCL2, BIK, BLM, BMI1, BOP1, BUB3, CAMKK2, CCDC200, CCNB1, CCNL2, CDC20, CDCA7, CDKN1A, CDKN1B, CDKN3, CEBPA, CELF2, CENPF, CERKL, CHD2, CHRAC1, CHST11, CITED2, CLPTM1L, CNN2, CNR2, COL23A1, COLGALT1, CPEB4, CRIM1, CROCC, CRYBG1, CTDSP1, CXCR4, CYBC1, CYP1B1, DAPK1, DAZAP1, DCAF11, DCAF16, DDIT4, DDX41, DENND10, DGKZ, DLX4, DLX5, DNAAF9, DNAJB6, DNAJC11, DTYMK, DUSP23, DYNC2I2, DZIP1, EEPD1, EIF3C, ELANE, ELMO1, EP300, ERLIN1, ETV6, EXOSC10, FAM107B, FAM78A, FARSA, FASTKD1, FBLN1, FGF16, FOSL2, FPGS, FUS, GABARAPL1, GADD45A, GART, GCLM, GFI1, GGA2, GPAA1, GRK2, GTF2A1, GTF2IRD2, H1-4, H1-5, HHAT, HMGB2, HMMR, HMOX1, HMX2, HNRNPA3, HNRNPH1, HNRNPK, HNRNPU, HOMER3, HOXA13, IBA57, IKZF1, IL17RA, IMPDH2, INTS6, IRF2BP2, IRF8, IRS2, IRX3, IVNS1ABP, JAG1, KBTBD11, KIAA0930, KIF22, KIF5C, KIFC1, KNSTRN, LAMP5, LAT2, LCOR, LDHA, LGR4, LMNB1, LRP12, LSR, LYST, MALT1, MARVELD1, MCM2, MCM3, MCM7, MDM2, ME1, MEF2D, MLC1, MOGS, MRPL24, MRPL37, MYB, MYO15B, NAE1, NCF4, NCOA7, NEGR1, NFAT5, NFATC1, NME4, NOP10, NQO1, NTSR1, NUDCD3, NXT1, ONECUT2, P2RX7, P2RY2, P4HB, PCYOX1, PGP, PHACTR3, PHB2, PHLDA3, PLA2G4A, PLEKHJ1, PLPPR3, PLXND1, PMAIP1, POLR2I, POP5, PPP1R27, PRDM1, PROK2, PRPS1, PRR7, PRTN3, PSMG2, PTBP1, PYGL, RAB24, RAB27A, RAB5B, RAB8A, RABEPK, RACK1, RASSF4, RBBP6, RBMX, RCCD1, REEP5, RET, RIT1, RMND5A, RNASE2, RNF11, RPL10, RPL18, RPL18A, RPL23A, RPL29, RPS11, RPS2, RPS5, RRM2, RRP9, RUMY4, SGSM3, SIGMAR1, SLC19A1, SLC20A1, SLC27A4, SLC29A1, SLC2A4RG, SLC43A1, SLC48A1, SLC4A8, SLC9C1, SNRNP70, SNRPD2, SNX17, SOWAHD, SOX4, SPMIP2, SQSTM1, SRGN, SRXN1, STAM, STEAP1B, STING1, STOML2, STRIP1, TASL, TBC1D2B, TBK1, TBXAS1, TEX14, TLNRD1, TNFAIP2, TNFAIP8, TOP2B, TRABD, TTYH3, TUBB, U2AF2, UBASH3B, UBC, UBE2C, UBR3, UBR7, UCP2, UNG, VIM, VPS28, WDR1, WDR18, WDR36, WNT7B, WT1, XBP1, XPO5, ZBTB33, ZNF395, ZNF639, ZNF710, ZWINT
Column: 41467_2019_10523_MOESM5_ESM.xlsx-Supplementary_Table_3_MOLM13-GENE_SYMBOL; 41467_2019_10523_MOESM5_ESM.xlsx-Supplementary_Table_3_MOLM13-gene
Caption: Supplementary Data

Genes (241): ABCB5, ABHD15, ACSM5, ADAM12, ADAM23, ADAMTS19, ADGRF3, ALAS1, AMZ1, ANKRD40, ANO2, ANO3, APOH, ATAD1, ATF3, ATP6V1G3, BAG3, BANK1, BCL2, BCL2L1, BRD2, BSDC1, C11orf21, C1orf226, CABP1, CAPN12, CATSPER1, CCDC175, CCDC8, CCM2, CCNT2, CCR10, CD36, CDCA7L, CDH6, CERS2, CFAP221, CFAP95, CLUL1, CNN1, COL17A1, COL4A5, CRIP2, CRISP1, CRLF2, CROCC, CRTC2, CRYBB2, CSPG4, CXCL14, CXCL3, CYP27A1, DCLRE1A, DENND2B, DNAH2, DNAJB6, DYSF, EEIG1, EIF1AD, EPC1, EPHA10, EPHA6, ERICH6B, ESYT3, ETNK1, EYA1, FABP3, FAM90A1, FBXO38, FBXO8, FGF16, FHIT, FKTN, FSD2, GABRE, GADD45A, GALNT13, GBP7, GCLM, GCM1, GFI1B, GLT1D1, GMEB1, GPM6B, GPRIN1, GREM1, HEXIM1, HJURP, HMGB2, HMGXB4, HOXC13, HSPA1B, HTRA3, ID1, IFT22, IL10RA, INKA1, INSIG1, IRF2BP2, ISCU, IZUMO4, JUN, KAT6B, KBTBD2, KGD4, KHDC4, KIT, KLF1, KLF6, KLHL15, KRT19, LAMP5, LILRB2, LOC389831, LRIG3, LRP12, LRRK2, LYL1, MAD1L1, MAFG, MAGI1, MAMSTR, MAP3K5, MAP3K8, ME1, MLLT3, MMP13, MMP15, MMP26, MOSPD2, MPRIP, MRPL13, MRPL39, MSMO1, MT2A, MYB, MYC, NANOGNB, NAV3, NDNF, NDUFB3, NFE2, NFIL3, NIBAN2, NKX2-5, NLRP12, NMB, NOG, NQO1, NUFIP2, NUP153, OSGIN1, P2RX1, PAQR8, PAX1, PCSK1N, PEX14, PI4K2B, PIAS4, PIEZO2, PLK3, PMAIP1, POLD1, POTED, POU2F3, PPP1R15B, PROK2, PRSS2, QPCT, RAB36, RAMP1, RANBP3L, RAP2A, RASGRF1, RASGRF2, RCBTB1, RCSD1, REEP1, RGR, RIN1, RNF146, RUNX2, RWDD3, SAG, SALL2, SAMTOR, SBDS, SEMA3F, SFRP1, SH2B3, SH3BP4, SHISA4, SLC27A6, SLC35D1, SLC36A2, SLC5A9, SLC6A19, SLC7A11, SMIM10L2A, SMN2, SMPX, SPAG11B, SPINT1, SPMIP6, SREK1, SRXN1, STARD9, STIL, TAF1, TBXA2R, TECRL, TFEB, THOC3, TMED1, TNMD, TNS3, TRABD2B, TRIM26, TRIM50, TRIM67, TRPM7, TSKU, TVP23A, TXN, TXNRD3, UBQLN2, UBXN10, UPK2, UPK3A, VGLL3, ZC2HC1B, ZFAND5, ZFPM1, ZNF140, ZNF385B, ZNF680, ZNF701, ZNF746, ZNF804A, ZNF92, ZPBP
Column: 41467_2019_10523_MOESM5_ESM.xlsx-Supplementary_Table_4_K562-Gene_symbol; 41467_2019_10523_MOESM5_ESM.xlsx-Supplementary_Table_4_K562-gene
Caption: Supplementary Data

Paper: PMC6584500
